Paper: PMC8327908
Gene lists read by software from the paper's tables and supplementary files (Rummagene). Names were converted to human gene symbols, whatever the organism studied; row order is not kept.

Column: supp_gr.275274.121_Supplemental_Tables_.xlsx-SupplementalTableS4-Unnamed_12
Caption: Supplemental Material
Genes (23): NUDT11, PRRG1, GPR173, APOO, PRKX, GSPT2, ASMT, TBL1X, MAGED1, CLDN34, MAGEH1, SAT1, SPIN2B, SPACA5, RAB39B, MID1, AGTR2, PLS3, LUZP4, ALAS2, SSX5, LANCL3, GPR143
